Paper: PMC11785968
Gene lists read by software from the paper's tables and supplementary files (Rummagene). Names were converted to human gene symbols, whatever the organism studied; row order is not kept.

Column: 41598_2025_Article_87852.nxml-Table_3-Gene_Acronym
Genes (17): CSRP3 MYH6 CAV3 ACTN2 LAMP2 ACTC1 TNNI3 MYH7 MYL2 TPM1 MYL3 TCAP TNNT2 TNNC1 MYBPC3 GLA PLN

Column: 41598_2025_87852_MOESM1_ESM.xlsx-SupTable1-Gene
Genes (11): TNNT2 LAMP2 MYBPC3 MYL2 ACTC1 MYL3 CSRP3 TNNC1 PDLIM3 ACTN2 MYH7

Column: 41598_2025_87852_MOESM1_ESM.xlsx-SupTable2-Gene
Genes (5): MYH7 ACTN2 TNNT2 MYBPC3 MYL2

Column: 41598_2025_87852_MOESM1_ESM.xlsx-SupTable3-Gene
Genes (6): CSRP3 ACTC1 TNNT2 STARD3 MYH7 CMTM5

Column: 41598_2025_87852_MOESM1_ESM.xlsx-SupTable4-Gene
Genes (7): ACTN2 CMTM5 ACTC1 STARD3 MYH7 TNNT2 CSRP3
